Paper: PMC6865071
Gene lists read by software from the paper's tables and supplementary files (Rummagene). Names were converted to human gene symbols, whatever the organism studied; row order is not kept.

Column: 40478_2019_826_MOESM2_ESM.docx-0-Gene
Caption: with p < 0.05 and False Discovery Rate (FDR) < 0.05 (Additional file 3: S**2**)  Additional file 2: Table S1a. Differential gene expression in cluster A vs. B. A total of 83 genes were differentially expressed between the two clusters. Only genes that were significantly different are shown. Mean gene expression values (FPM) values for the clusters are given. For significance: A Wilcoxon-Mann-Whitney test with multiple testing correction was performed. Values are significant when the p-value is lower than the False Discovery Rate (FDR). The cutoff for the FDR was < 0.05. Table S1b: Differential gene expression in cluster B vs. C. A total of 69 genes were differentially expressed between the two clusters. Only genes that were significantly different are shown. Mean gene expression values (FPM) values for the clusters are given. For significance: A Wilcoxon-Mann-Whitney test with multiple testing correction was performed. Values are significant when the p-value is lower than the False Discovery Rate (FDR). The cutoff for the FDR was < 0.05. Table S1c: Differential gene expression in cluster A vs. C. A total of 9 genes were differentially expressed between the two clusters. Only genes that were significantly different are shown. Mean gene expression values (FPM) values for the clusters are given. For significance: A Wilcoxon-Mann-Whitney test with multiple testing correction was performed. Values are significant when the p-value is lower than the False Discovery Rate (FDR). The cutoff for the FDR was < 0.05
Genes (77): ABAT, ACACA, ACO2, ACSS2, ARHGAP26, ATP5F1A, ATP5F1C, BCAT1, BRAF, CA12, CA9, CBS, CHKA, CKB, CPT1A, CS, D2HGDH, EGLN1, ENO1, ERBB3, ERBB4, FASN, FBP1, GAD1, GAPDH, GCLC, GCLM, GLUD1, GLUD2, GLUL, GOT1, GPT, HK2, HK3, IDH1, IDH2, IDH3A, IDH3G, IGF1R, KIT, L2HGDH, LDHA, LDHB, MAPK8, MDH1, MERTK, MET, MST1R, NAMPT, NAPRT, NOX4, NTRK2, PC, PDGFRA, PDGFRB, PDHA1, PDK1, PFKM, PGAM1, PGK1, PKM, PLXND1, PRKAA2, PTEN, SDHA, SDHC, SDHD, SLC16A3, SLC1A2, SLC2A3, SLC7A1, SLC9A1, SOD1, SOD2, TALDO1, TXN, VEGFA

Column: 40478_2019_826_MOESM2_ESM.docx-1-Gene
Genes (66): ABAT, ACACA, ACO2, ACSS2, ALDOA, ALK, ATP5F1A, ATP5F1C, AXL, BCAT1, BRAF, CA9, CAT, CBS, CHKA, CKB, CS, D2HGDH, EGFR, EGLN1, ENO1, ERBB3, ERBB4, FGFR2, FH, GAD1, GCLC, GLDC, GLUD1, GLUD2, GOT1, HK2, HK3, IDH2, IDH3A, IDH3G, KDR, KIT, L2HGDH, LDHA, LDHB, MAPK8, MDH1, MET, NAMPT, NTRK2, PARP1, PC, PDGFRA, PDHA1, PFKFB1, PFKM, PGK1, PKM, PRKAA2, PTEN, RET, SDHC, SDHD, SLC16A3, SLC1A2, SLC2A3, SLC7A1, SOD1, VEGFA, VHL

Column: 40478_2019_826_MOESM2_ESM.docx-2-Gene
Genes (9): ABAT, ERBB4, FGFR2, FOLH1, GLDC, GLUD1, GLUD2, KDR, NOX4

Column: 40478_2019_826_MOESM5_ESM.docx-0-Gene
Caption: genes that were differentially expressed between diffuse grade II/III oligodendrogliomas and glioblastomas (Additional file **5**)  Additional file 5: Table S4a. Differential gene expression in oligodendroglioma (O) vs. glioblastoma (G). A total of 79 genes were differentially expressed between the two histological types. Only genes that were significantly different are shown. Mean gene expression values (FPM) values for the histological type are given. For significance: A Wilcoxon-Mann-Whitney test with multiple testing correction was performed. Values are significant when the p-value is lower than the False Discovery Rate (FDR). The cutoff for the FDR was < 0.05. Table S4b. Differential gene expression in Astrocytomas (A) vs. glioblastoma (G). A total of 50 genes were differentially expressed between the two histological types. Only genes that were significantly different are shown. Mean gene expression values (FPM) values for the histological type are given. For significance: A Wilcoxon-Mann-Whitney test with multiple testing correction was performed. Values are significant when the p-value is lower than the False Discovery Rate (FDR). The cutoff for the FDR was < 0.05. Table S4c. Differential gene expression in Astrocytomas (A) vs. oligodendroglioma (O). One gene was differentially expressed between the two histological types. Only genes that were significantly different are shown. Mean gene expression values (FPM) values for the histological type are given. For significance: A Wilcoxon-Mann-Whitney test with multiple testing correction was performed. Values are significant when the p-value is lower than the False Discovery Rate (FDR). The cutoff for the FDR was < 0.05
Genes (74): ABAT, ACACA, ACO2, ADPGK, ALK, ATP5F1A, ATP5F1C, BCAT1, BRAF, CA12, CA9, CBS, CD274, CHKA, CKB, CPT1A, CS, D2HGDH, EGLN1, ENO1, ERBB3, ERBB4, FASN, FBP1, FH, G6PC1, GAD1, GAPDH, GCLC, GCLM, GLDC, GLUD1, GLUD2, GLUL, GOT1, GPT, HK2, HK3, IDH2, IDH3A, IDH3G, IGF1R, L2HGDH, LDHA, LDHB, MAPK8, MDH1, MET, NAMPT, NTRK2, PC, PDGFRA, PDHA1, PDK1, PFKFB1, PFKM, PGAM1, PGK1, PLXND1, PTEN, SDHA, SDHC, SDHD, SLC16A1, SLC16A3, SLC16A7, SLC1A2, SLC2A3, SLC7A1, SLC9A1, SOD1, SOD2, TALDO1, VEGFA

Column: 40478_2019_826_MOESM5_ESM.docx-1-Gene
Genes (46): ABAT, ACACA, ACO2, ATP5F1A, ATP5F1C, BCAT1, CA12, CA9, CBR1, CBS, CS, D2HGDH, EPAS1, ERBB3, ERBB4, FASN, GAD1, GAPDH, GCLC, GLUD1, GLUD2, GLUL, GPT, IDH3G, IGF1R, L2HGDH, LDHA, LDHB, MAPK8, MERTK, MYC, NAMPT, NQO1, NTRK2, PC, PDK1, PFKM, PGK1, PKM, PRKAA2, PTEN, SLC16A3, SLC2A3, SLC7A1, SLC9A1, VEGFA

Column: 40478_2019_826_MOESM6_ESM.docx-0-transcript
Caption: To validate these results, we next performed t/RNA-NGS on an independent validation cohort of 2**6**  Additional file 6: Table S5. Analysis of validation cohort. Shown are fold changes of gene expression values, calculated by dividing mean values of each transcript in the group of IDHwt tumors by that in the group of IDHmut tumors in the test cohort and validation cohort
Genes (41): ABAT, ACACA, ATP5F1C, BCAT1, BRAF, CA12, CA9, EGLN1, ENO1, ERBB3, ERBB4, FASN, FBP1, GAD1, GAPDH, GCLC, GCLM, GLUD1, GLUD2, GLUL, GOT1, GPT, HK2, HK3, LDHA, LDHB, MAPK8, MET, MST1R, NAMPT, NAPRT, NOX4, NTRK2, PC, PDGFRA, PDGFRB, PDK1, PFKM, SLC16A3, SLC1A2, SOD2
